Gene lists read by software from the paper's tables and supplementary files (Rummagene). Names were converted to human gene symbols, whatever the organism studied; row order is not kept.

Genes (6): RPL37A SSTR1 SSTR2 SSTR3 SSTR4 SSTR5
Column: VMS3-10-e1537.nxml-TABLE_2-Unnamed_0

Paper: PMC11250153
